Source: Rummagene, which extracts columns of genes from supplementary tables. Genes are given as human symbols even where the study used another organism, and not in the table's order.

Genes (13): PSMD1 RPS13 RPS15 RPS16 RPS17 RPS18 RPS19 RPS20 RPS21 RPS23 RPS24 RPS25 RPS5
Column: FSN3-6-400.nxml--Sample
Caption: five analytical compounds presented as the average value ± SD are summarized in Table **6**  Contents (mg/g, n = 3)a of five bioactive flavonoids in CRP samples collected from different regions in ChinaS1S2S3S4S5S6S7S8S9S10S11S12S13S14S15S16S17S18S19S20S21S22S23S24S25

Paper: PMC5849905
